Paper: PMC9107660
Source: Rummagene, which extracts columns of genes from supplementary tables. Genes are given as human symbols even where the study used another organism, and not in the table's order.

Column: 12967_2022_3435_MOESM1_ESM.docx-3-gene
Caption: 66, 67, we selected a set of independent birthweight-associated SNPs (P < 6.60 × **1**)  Additional file 1. Supplementary files
Genes (70): MRPL11, FRYL, RBM14-RBM4, CCDC170, ZCCHC10, DUS4L, GPR22, NPAS4, MEX3A, DPP3, DLG4, PAFAH1B2, ZDHHC24, CTDNEP1, FAM219B, GTPBP3, LEKR1, PHF23, DDA1, E2F3, EIF5A, PRMT2IP, MRPL34, SIDT2, GOLGA6C, CTSF, RAB25, CTSW, ESR1, LAMTOR2, ANO8, GPS2, OCIAD1, CCDC85B, FOSL1, MPI, PCSK7, SLC2A4, CCS, UBQLN4, ACAP1, SSR2, DVL2, NEURL4, ABHD8, SCAMP2, PDE6C, TMEM95, ARHGEF2, CCDC87, SBF2, KREMEN1, KCTD11, GABARAP, SIK3, ADM, SLC2A1, HSPA4, ACTN3, PELI3, CLDN7, ACADVL, MRPL23, BCAP29, TAGLN, ELP5, BBS1, YBX2, CDKAL1, RBM14

Column: 12967_2022_3435_MOESM1_ESM.docx-4-gene
Caption: 66, 67, we selected a set of independent birthweight-associated SNPs (P < 6.60 × **1**)  Additional file 1. Supplementary files
Genes (44): TET2, BBS1, COX5A, DPP3, UNC45A, RCCD1, MAN2A2, MYL2, BLM, GOLGA6D, TCF7L2, SIN3A, FURIN, NEIL1, COMMD4, MAN2C1, ULK3, SCAMP2, SST, CPLX3, TAGLN, CUX2, CDKAL1, PTPN9, ANO8, PLVAP, ZBTB38, LMAN1L, PRMT2IP, DDA1, PELI3, EBF1, MPI, GOLGA6C, GTPBP3, HDDC3, CCDC63, CYP1A2, PCSK7, FAM219B, CYP1A1, FES, ZDHHC24, CSK
